Source: Rummagene, which extracts columns of genes from supplementary tables. Genes are given as human symbols even where the study used another organism, and not in the table's order.

Genes (31): ANGPTL4, TIMD4, APOE, APOB, CREB3L3, APOA5, PDXDC1, NR0B2, GCKR, LMF1, INSR, LPL, APOA1, LIPC, MET, LRP1, CETP, ANGPTL3, NAT2, PPARA, AKR1C4, GALNT2, PINX1, CILP2, MLXIPL, IRS1, ANGPTL8, NCAN, XKR6, GPIHBP1, FTO
Column: jat-27-1264.nxml--Gene
Caption: Tables 3 and **4**  Genetic variants identified in candidate genes in 23 patients with severe hypertriglyceridemiaAKR1C4ANGPTL3ANGPTL4ANGPTL8APOA1APOA5APOBAPOECETPCILP2CREB3L3FTOGALNT2GCKRGPIHBP1INSRIRS1LIPCLMF1LPLLRP1METMLXIPLNAT2NCANNR0B2PDXDC1PINX1PPARATIMD4XKR6

Paper: PMC7840158
